Paper: PMC5260139
Gene lists read by software from the paper's tables and supplementary files (Rummagene). Names were converted to human gene symbols, whatever the organism studied; row order is not kept.

Column: 12918_2016_Article_358.nxml--Gene_Symbol
Caption: identified by SKI procedure, with known association with selumtinib ahead, are summarized in Table **3**  18 variables selected by SKI procedure when top 100 variables were selected, whose association with selumetinib could be found in databaseBRAFADCK3TESK1DCLK2TNIKNUAK2ERBB3PRKCDMYLKMAP3K1ULK3FGFR1SNRKRPS6KA3STK10MAPK9TAOK3PIK3CB
Genes (18): BRAF COQ8A DCLK2 ERBB3 FGFR1 MAP3K1 MAPK9 MYLK NUAK2 PIK3CB PRKCD RPS6KA3 SNRK STK10 TAOK3 TESK1 TNIK ULK3
